Source: Rummagene, which extracts columns of genes from supplementary tables. Genes are given as human symbols even where the study used another organism, and not in the table's order.

Genes (6): FN1, FBLN1, RHOD, MYH7B, SCN10A, MST1R
Column: life-11-00654.nxml--Gene
Caption: damaging, six missense variants are located in a functional domain of the corresponding protein (**Table 1**)  Damaging or probably damaging missense mutations identified in patients with inverse psoriasisFN1FBLN1MYH7BRHODSCN10AMST1R

Paper: PMC8306123
